Gene lists read by software from the paper's tables and supplementary files (Rummagene). Names were converted to human gene symbols, whatever the organism studied; row order is not kept.

Genes (123): LCK, MSRB3, PITX2, EN1, ACER1, HOXC6, ZNF30, AKAP12, DOCK2, GABRP, CATSPERQ, SGPP2, AJAP1, SYT6, LRRC8C, FOXL1, FLNC, TMPRSS4, MEFV, NMRK2, IGFN1, TUBA3E, HOXB6, HOXB7, ATP8B4, TMEM200B, PODXL, IRS1, BPIFC, MSC, SNAP91, FAM171A1, DYRK3, CPNE7, FNBP1, WWC2, PYGO1, GAS6, CXCL5, ZNF879, NRP2, TSPYL5, RGL1, DLL4, NMT2, RAB11FIP5, ARSJ, MUC4, CD177, ANO1, POMC, FRAS1, MYADM, PPP1R9A, EPHX4, FFAR2, GAB2, PRSS3, ZBP1, EPB41L2, NXN, FMNL3, RBMXL3, UCHL1, MUC6, C6orf141, ART5, TBX2, PRLHR, KL, HHEX, HES7, WIPF1, B3GALNT1, PSTPIP1, HOXA13, GIMAP8, LPAR1, KCNK17, ANKRD18A, ZNF579, MAB21L4, CA2, KRT6A, AMER2, ARL10, SLC38A5, CCBE1, HOXD11, FKBP5, TCL1B, MKX, TTLL10, S100A8, HOXB3, FOXD1, MYEF2, LRRC10B, SOCS2, DZIP1L, TSPAN5, SLC26A9, GRM6, SBK3, RNF113B, CCDC88C, TWIST1, FOXE1, FGFR1, CR2, B4GALNT2, HOXA3, ADD2, TFPI2, SIM2, RASL12, SLC24A4, HOXB4, LIMD2, FAT4, ELN, DZIP1, STMND1
Column: can-24-0398_supplementary_table_s6_suppst6.docx-0-GeneID; can-24-0398_supplementary_table_s6_suppst6.docx-0-GeneName

Genes (362): CCM2L, ARPP21, FNBP1L, TMEM108, TRIM2, FHIP1A, TNFSF18, SLC6A9, METTL27, MAML2, SPTBN4, EPB41L5, SPP1, PDGFRL, DZIP1, RAB20, MCF2L, PCP4L1, STAB2, CBS, MAPRE3, PLD2, ITGAD, ENAH, MANSC1, CCR3, HS2ST1, CD177, TMEM86B, ABTB3, BMAL1, GAD1, KALRN, TLCD2, ADGRG6, KDR, CAVIN1, TMCC2, ARFGEF3, SRCIN1, BMP2, JHY, SLC41A2, TFPI2, HOMER3, LRRC1, GNG12, STAC, ACKR2, SDC2, SLC18A2, IL40, RHPN2, PHLDA3, FMNL2, ATP7B, A3GALT2, ZMYND15, SEMA7A, B3GALNT1, GADD45A, CD276, KCNMA1, SHB, NATD1, MAST4, EXTL3, ACP3, RYR1, NTRK3, DAPK1, MAP7, MECOM, LAMA5, MTUS1, NPL, SERP2, GYPB, S100A10, SULT1A2, PDCD1LG2, ZNRF3, YPEL4, SELENOP, DSP, MGAM2, ZNF704, ZBTB46, MMP9, PITHD1, MED12L, PRDM16, MICU1, MPV17L, AGPAT4, MPZL2, MYO1D, HPCAL1, ARHGEF17, RTN2, BAIAP2, HECTD2, SMARCD3, COMMD3-BMI1, ZNF462, PRG2, CADM3, ZNF219, OSGIN2, GYG1, MTSS2, FZD7, PROX1, ANP32B, PIAS2, GLIS2, KREMEN1, SLC8A1, NAV2, DAB2IP, PHLPP1, MMP14, RGS2, RAB19, TRPV4, VLDLR, TNNT1, FAM110B, SHANK3, PALM, LPAR1, SPATA6, MAGI2, THNSL2, CXCL16, PLS1, KIT, LRRTM2, KIF3C, NHERF4, CTSF, TREM2, NBEA, SORBS1, RAB36, KLK1, CDH24, JUP, PALLD, GLIS3, RUNX1T1, PGLYRP1, HDAC11, EXOC6B, BTBD8, LOXL1, PPM1E, WNK2, IGIP, DPEP2NB, PFKFB2, GCLC, SEPTIN10, NAALAD2, LYPD1, PTP4A3, TGM3, GAREM1, N4BP3, PRSS23, SGIP1, PARD3B, GABARAPL1, NRARP, FRMD4B, LGR4, POLN, MARCHF3, LZTFL1, NHERF2, NLRX1, FAM131B, PHF13, CRIM1, TIMP3, DENND2B, ARMC2, HOXA4, DAAM2, PLAG1, AFDN, CFAP43, HAS1, RAP1GAP, MEIOC, AKT3, MEIS1, PLEKHA7, MTERF2, IGSF3, C3orf70, SERPINI1, STARD10, FHDC1, PCGF5, TMEM37, IL18R1, EPB41L4A, APCDD1, NOS1AP, DTNA, PLEK2, PAQR9, EIF5A2, PHLDA1, KHDRBS3, MMP8, PTPRB, DNAJB5, TBC1D12, SCARF1, XKR6, WIPF3, HSPA2, HOMER1, PLVAP, ERRFI1, LETM2, DNASE2, CNN3, NDNF, NICOL1, WDR26, KIFC3, HMGA2, CDKN2B, LRRC2, TCF7L2, PCDH17, MAP1LC3A, CACNA1E, CHST2, TMTC1, RANBP17, RTN1, EPOP, TRPC1, HACD1, BEND7, BCL9, DYNC2H1, NKD2, KAZN, HIC1, CD59, COL4A2, PDE2A, BMPR1A, IFIT1B, CACHD1, SPATA7, PLEKHH2, AJUBA, FZD3, SV2C, IRF6, MUSTN1, COL23A1, NDRG2, PIK3R3, CREB3L3, CERS4, RUNDC3A, PTX3, CREB3L1, MAK, APBB2, UPP1, AFAP1L1, NRTN, COX6B2, RHBDF1, KLHL25, JUN, DIXDC1, HPSE, HPGD, CPAMD8, TMEM158, PCGF2, SGCB, SH3D19, RASL10A, TSKU, DUSP8, TUFT1, PTPRD, SYNE2, SMPDL3A, RFX2, KIAA1549, SORCS2, MDK, TJP2, CYSTM1, GRAMD1C, P2RY14, PPP1R9A, SERINC2, CLCN1, CDC42BPA, DLC1, SMIM24, F5, ELOVL6, CLDN4, RIDA, CHI3L1, RORB, IL15, BPGM, NDST3, TRIM36, NRIP3, CFAP54, SMPD3, BMI1, NLRP6, CTCFL, GIPC2, CREG2, GPCPD1, FBXO2, HEMGN, PRXL2A, CDKL1, TGFBR3L, EPN2, CNRIP1, PLSCR4, PLAAT3, FRMD6, H2AC25, ACP5, GGH, CAMSAP3, GBP6, CKB, SCARF2, FAM110C, MARVELD2, SEPTIN8, ARNT2, PKIB, SLC25A27, RELN, MAST1, UBAP1, PURA, CSNK1G3, PXDC1, SLC14A1
Column: can-24-0398_supplementary_table_s7_suppst7.docx-0-GeneID_human; can-24-0398_supplementary_table_s7_suppst7.docx-0-GeneName_human

Paper: PMC11292196
